Paper: PMC2782469
Source: Rummagene, which extracts columns of genes from supplementary tables. Genes are given as human symbols even where the study used another organism, and not in the table's order.

Column: v1.xml-Table_2-Unnamed_1
Genes (39): C5AR1, CFB, HP, SERPING1, C3AR1, F5, CD59, ITGB3, ITGA2B, THBD, C2, PROC, C4A, C1QA, GP1BA, C1QC, CD55, C4BPA, SERPINE1, TFPI, PTGS2, HBD, C1QB, F13A1, THBS1, HBM, PTX3, HBB, F13B, CR1, GP9, HBA1, HBA2, HBE1, GP6, CR2, HBQ1, PROS1, ITGAM
